Paper: PMC9248364 (part 1 of 2)
Source: Rummagene, which extracts columns of genes from supplementary tables. Genes are given as human symbols even where the study used another organism, and not in the table's order.

Column: NIHMS1816591-supplement-5.xlsx-Sheet1-Gene_Symbol
Caption: 1,206 proteins overlapping in both cell lines (Figures 3A–3C and S3A; Tables S3 and **S4**)
Genes (2389): AARS1, AARSD1, ABCB6, ABCC1, ABCC2, ABCC4, ABCD3, ABCE1, ABCF1, ABHD10, ABI1, ABI2, ABLIM1, ACACA, ACACB, ACAD9, ACADVL, ACAT1, ACBD3, ACE, ACIN1, ACLY, ACO1, ACO2, ACOT7, ACOT9, ACP1, ACSF3, ACSL3, ACSL4, ACSL5, ACTA2, ACTB, ACTG1, ACTN1, ACTN4, ACTR1A, ACTR2, ACTR3, ACVR1, ADAM10, ADAM17, ADAM9, ADAR, ADD1, ADD3, ADGRL1, ADH5, ADIRF, ADO, ADPGK, ADRM1, ADSL, ADSS2, AFAP1, AFDN, AFG2A, AFG3L2, AGAP3, AGFG1, AGK, AGPAT3, AGPS, AHCY, AHCYL1, AHI1, AHNAK, AHNAK2, AHSA1, AIFM1, AIMP1, AIMP2, AIP, AJUBA, AK2, AKAP12, AKAP13, AKAP8, AKR1A1, AKR7A2, AKT2, ALDH18A1, ALDH1A3, ALDH1B1, ALDH2, ALDH3A2, ALDH7A1, ALDH9A1, ALDOA, ALDOB, ALDOC, ALG9, ALYREF, AMPD2, ANAPC7, ANK3, ANKRD50, ANKS1A, ANLN, ANO1, ANO6, ANP32A, ANP32B, ANP32E, ANXA1, ANXA11, ANXA2, ANXA3, ANXA4, ANXA5, ANXA6, ANXA7, AP1B1, AP1G1, AP1S1, AP2A1, AP2B1, AP2M1, AP3B1, AP3D1, AP3M1, APEH, APEX1, API5, APMAP, APP, APRT, AQR, ARAP3, ARCN1, AREG, ARF3, ARF4, ARF5, ARF6, ARFGAP1, ARFGAP2, ARGLU1, ARHGAP1, ARHGAP12, ARHGAP17, ARHGAP18, ARHGAP27, ARHGAP29, ARHGAP32, ARHGAP35, ARHGAP39, ARHGDIA, ARHGEF10, ARHGEF16, ARHGEF5, ARID1A, ARL2, ARL6IP4, ARPC1B, ARPC2, ARPC3, ARPC4, ARPP19, ARRDC1, ARVCF, ASAP1, ASMTL, ASNS, ASPH, ASPSCR1, ATAD3A, ATE1, ATG3, ATG4B, ATIC, ATOX1, ATP11A, ATP12A, ATP13A1, ATP13A3, ATP1A1, ATP1B1, ATP1B3, ATP2A2, ATP2B1, ATP2B4, ATP5F1A, ATP5F1B, ATP5F1C, ATP5F1D, ATP5MC2, ATP5MG, ATP5MK, ATP5PB, ATP5PD, ATP5PO, ATP6AP1, ATP6V0D1, ATP6V1A, ATP6V1C1, ATP6V1E1, ATP6V1G1, ATP6V1H, ATP7A, ATXN10, ATXN2L, AURKAIP1, AXL, AZGP1, BAG2, BAG3, BAG4, BAIAP2, BAIAP2L1, BCAP29, BCAP31, BCAR1, BCLAF1, BCR, BICD2, BKGD, BLMH, BLOC1S2, BLVRA, BLVRB, BMP2K, BMS1, BOLA2, BOP1, BPNT1, BPTF, BRAF, BRI3BP, BRIX1, BROX, BSG, BTF3, BTF3L4, BUB1B, BUB3, BUD23, BUD31, BYSL, BZW1, BZW2, C1QBP, C1orf115, C4orf50, C6orf132, C6orf89, CA2, CACYBP, CAD, CALCOCO2, CALD1, CALM1, CALR, CALU, CAMK2D, CAMK4, CAND1, CANX, CAP1, CAPG, CAPN1, CAPN2, CAPNS1, CAPRIN1, CAPZA1, CAPZB, CARM1, CARS1, CASK, CASKIN2, CASP3, CAST, CAT, CAV1, CAV2, CAVIN1, CBFB, CBL, CBX3, CCAR2, CCDC124, CCDC134, CCDC47, CCDC50, CCDC6, CCDC71, CCNB1, CCNY, CCT2, CCT3, CCT4, CCT5, CCT6A, CCT7, CCT8, CD109, CD151, CD2AP, CD44, CD46, CD47, CD63, CD81, CD9, CD99, CDC27, CDC37, CDC37L1, CDC42, CDC42BPA, CDC42EP4, CDC50A, CDCA3, CDCP1, CDH1, CDH3, CDK1, CDK11B, CDK2, CDK5RAP3, CDK9, CDV3, CELSR2, CEP170, CEP55, CERS2, CERS6, CFL1, CHD3, CHD4, CHID1, CHMP5, CHMP6, CHORDC1, CHUK, CIAPIN1, CIRBP, CISD1, CISD2, CKAP4, CKAP5, CKB, CLASP1, CLASP2, CLCC1, CLDN3, CLDN4, CLDN7, CLEC16A, CLIC1, CLIC4, CLINT1, CLIP1, CLNS1A, CLPP, CLPTM1, CLPTM1L, CLTA, CLTB, CLTC, CLUH, CMBL, CNN2, CNN3, CNNM2, CNNM3, CNNM4, CNOT1, CNOT10, CNOT11, CNOT12, CNP, CNPY2, CNPY3, COA7, COBLL1, COL18A1, COLGALT1, COPA, COPB1, COPG1, COPRS, COPS3, COPS4, COPZ1, CORO1C, COTL1, COX15, COX4I1, COX5A, COX5B, COX7C, COXFA4, CPNE1, CPNE3, CPNE7, CPOX, CPPED1, CPS1, CPSF1, CPSF6, CPSF7, CPT1A, CRABP2, CRACD, CRELD2, CREM, CRIP2, CRK, CRKL, CRTAP, CS, CSDE1, CSE1L, CSK, CSNK1A1, CSNK1E, CSNK1G2, CSNK1G3, CSNK2A1, CSPG4, CSRP1, CSRP2, CSTB, CSTF2T, CTNNA1, CTNNB1, CTNND1, CTPS1, CTSA, CTSB, CTSZ, CTTN, CTU2, CUL2, CUL3, CUL4A, CUL4B, CUL5, CUTA, CWC22, CXADR, CYB5B, CYB5R3, CYBA, CYCS, CYFIP1, CYP24A1, CYP27B1, CYP4F11, CYP4F22, CYP4F3, CYP51A1, CYRIB, CYSTM1, DAG1, DAP3, DARS1, DAZAP1, DBI, DBN1, DBNL, DCAF13, DCBLD2, DCK, DCLRE1A, DCTN1, DCTN2, DCTPP1, DCUN1D3, DCXR, DDB1, DDB2, DDOST, DDR1, DDT, DDX1, DDX17, DDX18, DDX21, DDX23, DDX24, DDX27, DDX39B, DDX3X, DDX42, DDX46, DDX47, DDX5, DDX54, DDX6, DEK, DENND4C, DHCR24, DHRS3, DHRS7, DHX15, DHX30, DHX36, DHX9, DIAPH1, DIDO1, DIP2B, DIS3, DIS3L2, DKC1, DLAT, DLG1, DLST, DMTN, DNAJA1, DNAJA2, DNAJB1, DNAJB11, DNAJB12, DNAJB14, DNAJC10, DNAJC13, DNAJC16, DNAJC3, DNAJC5, DNAJC7, DNAJC8, DNAJC9, DNM1L, DNM2, DNM3, DNMBP, DNMT1, DNPH1, DNTTIP2, DOCK1, DOCK5, DOCK7, DOCK9, DOK1, DPEP1, DPM1, DPP3, DPP9, DPY19L1, DPYSL2, DSC2, DSG2, DSTN, DUS1L, DVL2, DYNC1H1, DYNC1I2, DYNC1LI1, DYNLL1, DYNLL2, EARS2, EBNA1BP2, ECE1, ECHDC1, ECI1, ECPAS, EDC4, EDF1, EEA1, EEF1A2, EEF1B2, EEF1D, EEF1E1, EEF1G, EEF2, EEF2K, EFCAB8, EFHD2, EFNB1, EFNB2, EFR3A, EFTUD2, EGFR, EGLN1, EHBP1, EHBP1L1, EHD1, EHD4, EIF2A, EIF2AK2, EIF2B1, EIF2B2, EIF2B5, EIF2S1, EIF2S2, EIF2S3, EIF3A, EIF3B, EIF3CL, EIF3D, EIF3E, EIF3F, EIF3G, EIF3H, EIF3I, EIF3J, EIF3K, EIF3L, EIF4A1, EIF4A2, EIF4A3, EIF4B, EIF4E, EIF4E2, EIF4G1, EIF4G2, EIF4H, EIF5, EIF5A, EIF5B, EIF6, ELAVL1, ELFN2, ELOB, ELP1, ELP4, EMC1, EMC7, EMD, EML2, EML4, ENAH, ENDOD1, ENO1, ENO2, ENOPH1, ENSA, EOGT, EPB41, EPB41L1, EPB41L2, EPB41L4B, EPB41L5, EPCAM, EPHA1, EPHA2, EPHB2, EPHB4, EPHX1, EPN1, EPN2, EPPK1, EPRS1, EPS15, EPS15L1, EPS8, EPS8L2, ERAL1, ERBB2, ERBB3, ERBIN, ERC1, ERCC2, ERCC6L, EREG, ERGIC1, ERGIC3, ERI3, ERICH5, ERLEC1, ERLIN1, ERLIN2, ERMP1, ERO1A, ERP29, ERP44, ERRFI1, ESD, ESPN, ESRP1, ESYT1, ETF1, ETFA, ETFB, EWSR1, EXOC4, EXOC6B, EXOC7, EXOSC10, EXT2, EYA3, EZR, F11R, F2RL1, FABP5, FADS1, FAF2, FAHD1, FAM120A, FAM120B, FAM133B, FAM171A2, FAM3C, FAR1, FARP1, FARP2, FARSB, FASN, FASTKD4, FAT1, FAU, FBL, FBXO17, FDFT1, FDPS, FDXR, FEN1, FER, FERMT1, FERMT2, FGD4, FH, FHIP2A, FHL2, FIP1L1, FKBP15, FKBP2, FKBP3, FKBP4, FKBP5, FKBP8, FKBP9, FLAD1, FLII, FLNA, FLNB, FLNC, FLOT1, FLOT2, FLVCR1, FNBP1L, FNTB, FRAS1, FRMD5, FSCN1, FTSJ1, FTSJ3, FUBP1, FUBP3, FUCA2, FUS, FXR1, FZD6, FZD7, G3BP1, G3BP2, G6PD, GAA, GAB1, GAK, GANAB, GAPDH, GAPVD1, GAR1, GAREM1, GART, GATAD2B, GATD3, GBA1, GBF1, GCLM, GCN1, GDA, GDI1, GDI2, GEMIN5, GET3, GFPT1, GFUS, GGA1, GGCT, GIGYF2, GIPC1, GIT1, GLG1, GLOD4, GLRX3, GLS, GLUD1, GMFB, GMPPA, GMPR2, GMPS, GNA11, GNA13, GNAI1, GNAI2, GNAI3, GNAQ, GNAS, GNB1, GNB2, GNG5, GNL1, GNL3, GNPDA1, GOLGA7, GOLGB1, GOLM1, GOPC, GOT1, GOT2, GPAA1, GPATCH4, GPATCH8, GPD2, GPHN, GPI, GPRC5A, GPRC5C, GPRIN1, GPS1, GPX8, GRB2, GRHPR, GRN, GRPEL1, GRSF1, GSDMD, GSK3A, GSK3B, GSN, GSPT1, GSR, GSS, GSTK1, GSTO1, GSTP1, GTF2F1, GTF2I, GTPBP1, GTPBP4, GTSF1, H1-0, H1-10, H1-2, H1-4, H2AX, H2AZ2, H2BC18, H3C1, H4C1, HACD3, HADHA, HADHB, HARS1, HBD, HBS1L, HCCS, HCFC1, HDAC2, HDGF, HDGFL2, HDLBP, HEATR1, HECTD1, HELLS, HEXB, HGS, HIF1AN, HINT1, HIP1R, HK1, HLA-A, HLA-B, HLA-C, HLCS, HM13, HMGA1, HMGB1, HMGB2, HMGB3, HMGCR, HMGCS1, HMGN1, HMGN2, HMOX2, HNRNPA0, HNRNPA1, HNRNPA2B1, HNRNPA3, HNRNPAB, HNRNPC, HNRNPD, HNRNPDL, HNRNPF, HNRNPH1, HNRNPH2, HNRNPH3, HNRNPK, HNRNPL, HNRNPLL, HNRNPM, HNRNPR, HNRNPU, HNRNPUL1, HNRNPUL2, HP1BP3, HPCAL4, HPRT1, HSD17B10, HSD17B11, HSD17B12, HSD17B4, HSP90AA1, HSP90AB1, HSP90B1, HSPA12A, HSPA13, HSPA1A, HSPA4, HSPA5, HSPA8, HSPA9, HSPB1, HSPD1, HSPE1, HSPH1, HTATSF1, HUWE1, HYOU1, IARS1, IARS2, IDE, IDH1, IDH3A, IDH3B, IFITM3, IFNGR1, IGBP1, IGF2BP2, IGF2BP3, IGF2R, IK, IKBIP, ILF2, ILF3, ILK, IMMT, IMPA1, IMPDH1, IMPDH2, INF2, IPO5, IPO7, IPO9, IQGAP1, IQSEC1, IREB2, IRS1, ISG15, ISOC1, IST1, ISYNA1, ITCH, ITGA2, ITGA3, ITGA6, ITGAV, ITGB1, ITGB4, ITM2B, ITPA, ITPK1, ITPR2, ITPR3, ITPRID2, ITSN1, JAGN1, JAK1, JPT1, KARS1, KCMF1, KDF1, KDM1A, KEAP1, KHDRBS1, KHSRP, KIAA1671, KIF1B, KIF5B, KIFBP, KIRREL1, KLC1, KPLCE, KPNA1, KPNA2, KPNA3, KPNB1, KRR1, KTN1, LAMB1, LAMB2, LAMB3, LAMC1, LAMTOR1, LAMTOR2, LANCL1, LANCL2, LAP3, LARP1, LARP4, LARP4B, LARP7, LARS1, LASP1, LATS1, LBR, LCLAT1, LDHA, LDHB, LDLR, LETM1, LETMD1, LGALS1, LGALS3, LGALS3BP, LGALS8, LGMN, LIMA1, LIMD1, LIMS1, LLGL1, LLGL2, LLPH, LMAN1, LMAN2, LMF2, LMNA, LMNB1, LMNB2, LONP1, LPP, LRBA, LRPAP1, LRPPRC, LRRC1, LRRC47, LRRC59, LRRFIP1, LSG1, LSM4, LSM6, LSM7, LSR, LTA4H, LTV1, LUC7L3, LUZP1, LYAR, LYN, LYPLA1, LYPLA2, LYPLAL1, MACF1, MACO1, MACROH2A1, MACROH2A2, MAD2L1, MAGEB2, MAGED2, MAGI1, MAGOHB, MAGT1, MAK16, MAL2, MALT1, MAN1A1, MANF, MAP1A, MAP1B, MAP2K1, MAP4, MAP4K5, MAPK1, MAPK10, MAPK3, MAPKAPK2, MAPRE1, MAPT, MARCKS, MARCKSL1, MARK1, MARK2, MARVELD3, MAT2A, MAT2B, MATR3, MAVS, MBNL1, MBOAT7, MCAM, MCCC1, MCFD2, MCM2, MCM3, MCM4, MCM5, MCM6, MCM7, MCMBP, MCTS1, MDH1, MDH2, MDK, MDN1, ME1, MESD, MET, METAP1, METAP2, MFSD6, MGME1, MGST1, MGST2, MIA3, MIEN1, MIF, MINK1, MINPP1, MISP, MIX23, MKI67, MLEC, MMGT1, MMS19, MOB1B, MOGS, MOV10, MPHOSPH10, MPP1, MPP7, MPRIP, MPST, MPZL1, MRPL11, MRPL2, MRPL20, MRPL35, MRPL37, MRPL39, MRPL41, MRPL43, MRPS16, MRPS18B, MRPS2, MRPS27, MRPS30, MRPS34, MRTO4, MSH6, MSI1, MSN, MT-CO1, MT-CO2, MT2A, MTA1, MTAP, MTCH1, MTDH, MTHFD1, MTHFD1L, MTHFD2, MTPN, MTREX, MTUS1, MVB12A, MVD, MVP, MXRA7, MYADM, MYBBP1A, MYDGF, MYG1, MYH10, MYH14, MYH9, MYL12B, MYL6, MYO10, MYO18A, MYO1B, MYO1C, MYO1D, MYO1E, MYO5A, MYO5C, MYO6, MYO9B, MYOF, NAA10, NAA15, NAA50, NACA, NAE1, NAGK, NAMPT, NAP1L1, NAP1L4, NAPG, NARS1, NARS2, NASP, NAT10, NAXE, NBAS, NBPF1, NCAPD2, NCAPH, NCBP1, NCKAP1, NCLN, NCS1, NCSTN, NDC1, NDC80, NDUFA10, NDUFA9, NDUFB10, NDUFB11, NDUFB3, NDUFV2, NEBL, NECAP1, NECAP2, NECTIN2, NECTIN3, NEK9, NENF, NEO1, NFIC, NFKB1, NFKB2, NFU1, NHERF1, NHLRC2, NHS, NHSL1, NHSL3, NIBAN2, NIF3L1, NIT2, NKAP, NLE1, NLN, NLRP2, NMD3, NME2, NMT1, NOB1, NOC2L, NOC3L, NOL7, NOL9, NOLC1, NOMO1, NOMO2, NONO, NOP14, NOP2, NOP56, NOP58, NOPCHAP1, NOSIP, NOTCH1, NOTCH2, NOVA2, NPC1, NPEPPS, NPLOC4, NPM1, NQO1, NQO2, NR2C2AP, NRAS, NRDC, NSF, NSFL1C, NSUN2, NT5C2, NT5DC1, NT5DC2, NTSR1, NUBP1, NUBP2, NUCB2, NUCKS1, NUCLEOLIN, NUDC, NUDCD1, NUDT1, NUDT5, NUFIP2, NUMA1, NUMB, NUP133, NUP153, NUP160, NUP205, NUP210, NUP37, NUP43, NUP54, NUP85, NUP93, NUP98, NUTF2, NXF1, OAT, OCIAD2, OCLN, OGFOD3, OGFR, OLA1, OPA1, OS9, OSBP, OSBPL3, OSBPL8, OSBPL9, OSTC, OSTF1, OTUB1, OXCT1, OXSR1, P3H1, P3H4, P4HA1, P4HA2, P4HB, P4HTM, PA2G4, PABPC1, PABPC4, PACSIN2, PAFAH1B1, PAG1, PAICS, PAIP1, PAK2, PAK4, PAK6, PALLD, PALM, PALM2AKAP2, PAM, PAN3, PAPSS1, PARD3, PARK7, PARN, PARP1, PARP4, PBK, PC, PCBP1, PCBP2, PCCA, PCCB, PCDH1, PCID2, PCM1, PCMT1, PCNA, PCNP, PCNT, PCSK9, PCYOX1, PCYOX1L, PCYT2, PDAP1, PDCD11, PDCD4, PDCD5, PDCD6, PDCD6IP, PDCL3, PDE12, PDHB, PDIA3, PDIA4, PDIA5, PDIA6, PDLIM1, PDLIM5, PDLIM7, PDP1, PDPK1, PDS5A, PEAK1, PEBP1, PEF1, PES1, PFDN2, PFDN6, PFKL, PFKM, PFKP, PFN1, PFN2, PGAM1, PGD, PGGT1B, PGK1, PGLS, PGM1, PGM3, PGP, PGRMC1, PHACTR4, PHB1, PHB2, PHF5A, PHGDH, PHLDA1, PHLDB1, PHLDB2, PHPT1, PI4KA, PICALM, PIGK, PIGT, PIK3C2A, PIK3R2, PIP4K2B, PIP5K1A, PIR, PITHD1, PITPNA, PITRM1, PIWIL2, PKM, PKN1, PKN2, PKP2, PKP3, PKP4, PLA2G4A, PLAA, PLCB3, PLCD3, PLCH1, PLD3, PLEC, PLEKHA1, PLEKHA5, PLEKHF1, PLIN3, PLOD1, PLOD2, PLOD3, PLP2, PLPBP, PLPP2, PLRG1, PLS1, PLS3, PLSCR1, PLSCR3, PLXNB2, PM20D2, PMM2, PMPCA, PNKD, PNO1, PNP, PNPT1, PODXL, POGLUT1, POGLUT3, POLR1C, POLR1E, POLR1G, POLR2A, POLR2B, POLR2H, POLRMT, POMK, PON2, POTEE, PPA1, PPA2, PPAN, PPAT, PPFIA1, PPFIBP1, PPIA, PPIB, PPID, PPIE, PPIH, PPL, PPM1G, PPME1, PPP1CA, PPP1CB, PPP1CC, PPP1R10, PPP1R12A, PPP1R18, PPP1R9A, PPP1R9B, PPP2CA, PPP2CB, PPP2R1A, PPP2R2A, PPP2R5D, PPP3CA, PPP3R1, PPP4R1, PPP5C, PPP6C, PPP6R3, PPT1, PRAG1, PRCP, PRDX1, PRDX2, PRDX3, PRDX4, PRDX5, PRDX6, PREP, PRKACB, PRKAR1A, PRKCSH, PRKD1, PRKDC, PRMT1, PRMT3, PRMT5, PROM1, PRORP, PROSER2, PRP4K, PRPF19, PRPF38A, PRPF38B, PRPF4, PRPF40A, PRPF6, PRPF8, PRPSAP1, PRRC2A, PRRC2C, PRSS3, PSAP, PSAT1, PSD3, PSIP1, PSMA1, PSMA3, PSMA4, PSMA5, PSMA6, PSMA7, PSMB1, PSMB2, PSMB3, PSMB5, PSMB6, PSMB7, PSMC1, PSMC2, PSMC3, PSMC4, PSMC5, PSMC6, PSMD1, PSMD10, PSMD11, PSMD12, PSMD13, PSMD14, PSMD2, PSMD3, PSMD4, PSMD5, PSMD6, PSMD8, PSME1, PSME2, PSME3, PSMF1, PSMG2, PSPC1, PTBP1, PTDSS1, PTER, PTGES2, PTGES3, PTGFRN, PTGR1, PTGR2, PTGS2, PTK2, PTK7, PTMS, PTP4A1, PTPN1, PTPN11, PTPN12, PTPN13, PTPN23, PTPN6, PTPRA, PTPRG, PTPRK, PTPRS, PTRH2, PUF60, PUM1, PUS1, PUS7, PWP2, PXN, PYCR2, PYGB, PYGL, PYM1, RAB10, RAB11B, RAB11FIP1, RAB13, RAB14, RAB1A, RAB21, RAB23, RAB25, RAB2A, RAB35, RAB3D, RAB5A, RAB5C, RAB6C, RAB7A, RAB8A, RABGAP1L, RABGGTA, RABL6, RAC1, RACK1, RAD23B, RAE1, RAI14, RALA, RALB, RALY, RAN, RANBP1, RANBP2, RANGAP1, RAP1A, RAP2B, RAP2C, RAPGEF6, RAPH1, RARS1, RASA1, RASA3, RAVER1, RBBP4, RBBP5, RBBP6, RBBP7, RBM10, RBM12B, RBM14, RBM17, RBM22, RBM25, RBM28, RBM3, RBM39, RBM4, RBM8A, RBMX, RCC1, RCN1, RCN2, RDX, REEP4, REEP5, RELL1, REPS1, RETSAT, REXO2, RFC2, RFC3, RFC4, RGS10, RHBDF2, RHEB, RHOA, RHOBTB3, RHOF, RHOG, RHPN2, RICTOR, RIOK3, RIPK1, RIPOR1, RLIG1, RNF114, RNF139, RNF141, RNH1, RNPEP, RO60, ROCK1, ROCK2, ROR2, RP2, RP9, RPA1, RPA2, RPIA, RPL10, RPL10A, RPL11, RPL12, RPL13, RPL13A, RPL14, RPL15, RPL17, RPL18, RPL18A, RPL19, RPL21, RPL22, RPL22L1, RPL23, RPL23A, RPL24, RPL26, RPL27, RPL27A, RPL28, RPL29, RPL3, RPL30, RPL31, RPL32, RPL34, RPL35, RPL35A, RPL36, RPL36A, RPL36AL, RPL37, RPL37A, RPL38, RPL4, RPL5, RPL6, RPL7, RPL7A, RPL7L1, RPL8, RPL9, RPLP0, RPLP2, RPN1, RPN2, RPS11, RPS12, RPS13, RPS14, RPS15, RPS16, RPS17, RPS18, RPS19, RPS2, RPS20, RPS21, RPS23, RPS24, RPS25, RPS26, RPS27L, RPS28, RPS3, RPS3A, RPS4X, RPS5, RPS6, RPS6KA3, RPS7, RPS8, RPS9, RPSA, RPUSD3, RRAGC, RRAS, RRAS2, RRBP1, RRM1, RRP1, RRP12, RRP1B, RRS1, RSL1D1, RSL24D1, RTCB, RTN3, RTN4, RTRAF, RUVBL1, RUVBL2, S100A10, S100A11, S100A13, S100A14, S100A16, S100A4, S100A6, SACK1B, SACK1F, SAE1, SAFB, SAP18, SAP30BP, SAR1A, SAR1B, SART1, SART3, SBDS, SCAF1, SCAMP1, SCAMP2, SCAMP3, SCAMP4, SCARB1, SCD, SCP2, SCPEP1, SCRIB, SCRN1, SCRN2, SCRN3, SDC1, SDC4, SDF4, SDHA, SDHB, SEC13, SEC16A, SEC22B, SEC23A, SEC23B, SEC23IP, SEC24A, SEC24B, SEC24C, SEC24D, SEC31A, SEC61A1, SEC61B, SEC62, SEC63, SEH1L, SEL1L, SELENOS, SENP3, SERBP1, SERPINB1, SERPINB5, SERPINB6, SERPINB9, SERPINH1, SET, SF3A1, SF3A2, SF3B1, SF3B2, SF3B3, SFN, SFPQ, SFXN1, SGCE, SH2D4A, SH3GL1, SH3KBP1, SH3PXD2B, SHB, SHC1, SHMT2, SHTN1, SIL1, SKIC8, SKP1, SLAIN2, SLC12A2, SLC12A6, SLC12A7, SLC16A1, SLC16A3, SLC19A1, SLC1A5, SLC20A1, SLC20A2, SLC23A2, SLC25A1, SLC25A10, SLC25A11, SLC25A22, SLC25A24, SLC25A3, SLC25A5, SLC25A6, SLC26A2, SLC26A6, SLC27A2, SLC27A6, SLC29A1, SLC2A1, SLC30A1, SLC33A1, SLC35B2, SLC35F2, SLC38A1, SLC38A10, SLC38A2, SLC38A9, SLC39A10, SLC39A14, SLC39A6, SLC3A2, SLC44A1, SLC44A2, SLC4A2, SLC4A3, SLC4A7, SLC5A3, SLC6A6, SLC6A8, SLC75A1, SLC7A5, SLC9A6, SLC9A7, SLIRP, SLK, SMAD2, SMAP2, SMARCA4, SMARCA5, SMARCC1, SMARCD2, SMC1A, SMC2, SMC3, SMC4, SMN1, SMNDC1, SMPD4, SMS, SNAP23, SNAP29, SNCG, SND1, SNRNP200, SNRNP40, SNRNP70, SNRPA, SNRPB, SNRPC, SNRPD1, SNRPD2, SNRPE, SNTB2, SNU13, SNX1, SNX12, SNX18, SNX2, SNX27, SNX6, SNX9, SOAT1, SOCS6, SOD1, SON, SORBS3, SORD, SOS1, SOX11, SP100, SPAG9, SPATS2L, SPCS1, SPCS2, SPCS3, SPG21, SPINT1, SPINT2, SPR, SPRED2, SPTAN1, SPTBN1, SPTLC2, SQLE, SQSTM1, SRC, SREK1, SRGAP1, SRI, SRM, SRP19, SRP54, SRP68, SRP72, SRPK1, SRPRA, SRPRB, SRRM1, SRRM2, SRRT, SRSF1, SRSF10, SRSF11, SRSF2, SRSF3, SRSF4, SRSF7, SRSF8, SRSF9, SS18, SSB, SSBP1, SSR1, SSRP1, ST13, STAM, STAM2, STAT1, STAT3, STAT6, STAU1, STIP1, STK10, STK11, STK24, STK39, STMN1, STOML2, STRAP, STRIP1, STRN3, STT3A, STT3B, STUB1, STX12, STX7, STXBP2, STXBP3, SUB1, SUCLA2, SUCLG2, SUCO, SUGT1, SUMF1, SUMF2, SUMO3, SUN1, SUN2, SUPT16H, SUPT5H, SURF6, SVIL, SYAP1, SYNCRIP, SYPL1, SYT1, TACC1, TACC3, TAF15, TAGLN, TAGLN2, TALDO1, TANC1, TANC2, TANK, TAOK1, TAOK2, TAP1, TARDBP, TARS1, TAX1BP3, TBC1D10A, TBC1D10B, TBC1D15, TBC1D4, TBC1D5, TBC1D9B, TBCA, TBCB, TBCC, TBCD, TBK1, TBL1XR1, TBL3, TCEA1, TCERG1, TCOF1, TCP1, TECR, TERF2IP, TES, TFAM, TFG, TFRC, TGFB1, TGFBR1, THG1L, THOP1, THRAP3, THUMPD1, THUMPD3, TIA1, TIAL1, TICAM2, TIGAR, TIMCC, TIMELESS, TIMM23B, TIMM44, TIPRL, TJP1, TJP2, TJP3, TK1, TKFC, TKT, TLN1, TM9SF2, TM9SF3, TM9SF4, TMA16, TMBIM1, TMCO1, TMED10, TMED2, TMED4, TMED9, TMEM109, TMEM181, TMEM214, TMEM263, TMEM33, TMEM43, TMEM51, TMOD3, TMPO, TMTC3, TMUB1, TMX1, TMX2, TMX3, TNFRSF10A, TNIK, TNK2, TNPO1, TNPO3, TNS3, TOLLIP, TOM1L1, TOMM40, TOP1, TOP2B, TOR1A, TOR1AIP1, TOR1AIP2, TP53BP1, TP53BP2, TPD52, TPD52L2, TPI1, TPM3, TPR, TPT1, TRA2B, TRAF6, TRAFD1, TRAM1, TRAP1, TRAPPC10, TRIM25, TRIM28, TRIM47, TRIM72, TRIOBP, TRIP10, TRIP12, TRIP13, TRIP6, TRIR, TRMT10C, TRMU, TSG101, TSLIG3A, TSN, TSNAX, TSPAN5, TSPAN6, TSPAN9, TSPYL1, TTC1, TTC17, TTC4, TTLL12, TTYH3, TUBA1A, TUBA1C, TUBA4A, TUBB, TUBB2A, TUBB3, TUBB4B, TUBB6, TUFM, TWF1, TWF2, TXLNG, TXN, TXNDC12, TXNDC15, TXNDC5, TXNL1, TXNRD1, U2AF2, UACA, UBA1, UBA2, UBA3, UBA5, UBA6, UBAC2, UBAP2, UBAP2L, UBASH3B, UBC, UBE2H, UBE2I, UBE2K, UBE2L3, UBE2M, UBE2N, UBE2O, UBE2V1, UBFD1, UBL7, UBQLN1, UBR4, UBR7, UBTF, UBXN1, UFC1, UFD1, UGDH, UGGT1, UGGT2, UGP2, UHRF1, UMPS, UNC13B, UNC45A, UNC93B1, UPF1, UPF3B, UQCC1, UQCRB, UQCRC1, UQCRC2, URB2, USO1, USP10, USP11, USP14, USP15, USP19, USP39, USP4, USP47, USP5, USP6NL, USP7, USP8, USP9X, UTP18, UTP20, UTP23, UTP25, UTRN, VANGL1, VAPA, VARS1, VASP, VAT1, VAV2, VBP1, VCL, VCP, VDAC1, VDAC2, VDAC3, VPS25, VPS26A, VPS29, VPS35, VPS37B, VPS37C, VPS45, VPS4B, VSIG8, VTA1, WAPL, WARS1, WASF2, WASL, WBP2, WDR1, WDR12, WDR18, WDR3, WDR36, WDR43, WDR44, WDR5, WDR75, WDR77, WDR82, WFS1, WIPF2, WIPI2, WLS, WNK1, WNT16, XIAP, XIRP2, XPNPEP1, XPO1, XPO5, XPO7, XPR1, XRCC5, XRCC6, XRN2, YARS1, YBX1, YBX3, YES1, YIPF3, YIPF4, YKT6, YTHDC1, YTHDF1, YTHDF2, YTHDF3, YWHAB, YWHAE, YWHAG, YWHAH, YWHAQ, YWHAZ, ZC2HC1A, ZC3H15, ZC3H4, ZC3HAV1, ZCCHC17, ZDHHC13, ZDHHC18, ZDHHC20, ZDHHC5, ZFP36L2, ZFR, ZFYVE16, ZFYVE9, ZMPSTE24, ZMYM3, ZNF185, ZNF326, ZNF579, ZNF598, ZNG1A, ZYX

Column: NIHMS1816591-supplement-6.xlsx-Sheet1-Unnamed_1
Caption: machinery, and (3) proteins that are involved in signal-transduction processes (Figures 3 and S3E; **Table S5**)
Genes (9): ASAP1, EEA1, HGS, PTPN23, SNX18, STAM, STAM2, USP8, ZFYVE16

Column: NIHMS1816591-supplement-6.xlsx-Sheet1-Unnamed_2
Caption: machinery, and (3) proteins that are involved in signal-transduction processes (Figures 3 and S3E; **Table S5**)
Genes (16): AGFG1, ARAP3, CD2AP, CRK, CRKL, CSK, ERRFI1, GAB1, GRB2, PIK3R2, RAPH1, SHC1, SOS1, TNK2, UBASH3B, WIPF2

Column: NIHMS1816591-supplement-6.xlsx-Sheet1-Unnamed_6
Caption: machinery, and (3) proteins that are involved in signal-transduction processes (Figures 3 and S3E; **Table S5**)
Genes (6): CLTA, CLTC, EPN1, EPS15L1, PICALM, SNX9

Column: NIHMS1816591-supplement-6.xlsx-Sheet1-Unnamed_7
Caption: machinery, and (3) proteins that are involved in signal-transduction processes (Figures 3 and S3E; **Table S5**)
Genes (12): EEA1, HGS, PTPN23, SNX27, STAM, STAM2, TSG101, USP8, VPS29, VPS35, VPS37B, ZFYVE16

Column: NIHMS1816591-supplement-6.xlsx-Sheet1-Unnamed_8
Caption: machinery, and (3) proteins that are involved in signal-transduction processes (Figures 3 and S3E; **Table S5**)
Genes (17): AGFG1, CD2AP, CRK, CRKL, GAB1, GAREM1, GRB2, NCK1, NCK2, PLCG1, RAPH1, SHC1, SOS1, TOLLIP, UBASH3B, WASL, WIPF2
